Paper: PMC6689952
Source: Rummagene, which extracts columns of genes from supplementary tables. Genes are given as human symbols even where the study used another organism, and not in the table's order.

Column: fimmu-10-01819.nxml--Cytokines
Caption: to the Th1/Th2 balance was determined in the fecal water of the studied infants (**Table 4**)  Concentration in pg/g of feces (expressed as median and IQR) of immune compounds in fecal samples collected in this studyProinflamatoryIL-2IL-12IFN-ɤAnti-inflammatoryIL-4IL-10IL-13IL-5
Genes (5): IL10 IL4 IL13 IL5 IL2
